Paper: PMC10090400
Gene lists read by software from the paper's tables and supplementary files (Rummagene). Names were converted to human gene symbols, whatever the organism studied; row order is not kept.

Column: Table2.docx-0-Target_name
Genes (10): ALDH1A1 AMIGO2 ASTN2 COLQ GAPDH MFAP4 PTGDS RBP1 RCAN1 VASH1
